Paper: PMC4800411
Source: Rummagene, which extracts columns of genes from supplementary tables. Genes are given as human symbols even where the study used another organism, and not in the table's order.

Column: SC-006-C5SC02416A.nxml--Preformed_catalyst
Caption: by varying the acid and the chiral phosphine ligands as shown in eqn (2) (**Table 1**)  Various conditions creating 18 combinations of catalysts, as shown in eqn (2)C1C2C3C4C5C6C7C8C9
Genes (7): C9, C2, C7, C6, C3, C4A, C5
